Gene lists read by software from the paper's tables and supplementary files (Rummagene). Names were converted to human gene symbols, whatever the organism studied; row order is not kept.

Genes (503): FYN, NEK2, HSPA4, GRB2, MAP2K1, DDOST, FER, TNPO1, PDIK1L, MBD3, INSR, MARK2, PRKAA2, MDN1, DYRK1A, ACVR1, TEK, FGFR2, PRKAR2B, NRK, MAP3K11, SPTAN1, TGM2, HDAC2, CDC42BPG, CDK16, TYRO3, MAP4K3, AFF4, CSF1R, IGF2BP3, FN3K, MARK4, EIF3B, PTK2B, RPS3, PRKD2, TESK2, RBL1, PABPC4, NEK6, WEE1, MAP3K1, CLK2, MINK1, EPHA1, EIF3L, CSK, LYPLA2, CDC42BPB, ATP5F1A, ADCK5, TRAF2, EPHA5, CSNK1G3, EPHA3, LONP1, GCDH, MAP3K10, TAOK1, COXFA4, PRKCD, PIK3R4, RBBP4, HSPA8, MLLT1, PIK3C3, STK35, XPO7, MED23, RPS14, F13A1, DCAF7, MAP3K3, ACAD10, SLK, CLTC, ATP2A2, CSTF3, LDHA, ATM, NEK7, DDB1, MYLK3, COPA, STK11, RPN1, DNAJC10, ABL1, TIMM50, ULK1, PRKCB, VAC14, PXN, AP2A1, ILK, FES, CHEK2, IKBKE, BMX, SART3, MAP2K2, NASP, BCR, RIPK1, AFF1, CCT2, ALDH2, MYLK, JAK2, CDKL5, IRAK1, NEK9, PSMA6, MARK3, AKT2, SEC63, SLC25A3, NEFL, CSNK1E, ERBB4, NEFM, MKNK1, ATP5F1C, CIT, PHB1, HSPH1, ANXA1, HCK, STK3, BRAF, STK38L, MAPKAPK3, ARAF, IMMT, NEK1, AZI2, SLC39A1, PRKAA1, TGFBR1, PRKG1, MYH9, VIM, ITK, EPHB1, NCBP1, ROCK2, FLT4, STK38, MKNK2, PHKB, TGFBR2, RIPK2, FECH, RANBP2, CHUK, PIM2, TUBA1A, EIF3J, XPO1, CDK12, HSPA5, JAK1, FIBP, HSPA9, FN1, PIP4K2A, PRKACA, GRAMD1A, PRKDC, CTPS1, MASTL, PRKAG2, SEC61A1, TRRAP, UBR4, MTREX, AP2S1, EML4, PIM3, CSNK1D, EPHB6, RPS6KB1, PIKFYVE, MARK1, MAPK7, IKBKG, EGFR, HADHA, BUB1, HDAC1, BRSK2, KARS1, EEF1A1, SF3B3, CSE1L, LATS1, EPHB3, TNPO3, AXL, TTK, DCTN2, MAPK1, NCAPG, RPS6KA4, ANKRD54, SMARCE1, PSMD3, SMC2, SLC25A5, ELOB, STK39, PDXK, STK17A, ADCK1, TESK1, AP2B1, HSPA1A, CARS1, MAP2K3, KSR1, MAP3K20, NUP160, ALDH1A2, PRKCA, TECR, STK4, MAP2K4, PIP4K2B, STK33, ACVR1B, RIPK4, RPS19, COPB1, RAB1A, IRAK4, OXSR1, CCNB1, CAMKK2, FGR, EPHA7, DDX20, PSMA1, TYK2, IKBKB, NUAK1, SPTBN1, HNRNPK, TEC, ACVR2A, EPB41L3, SGK3, LYN, CDC37, PIM1, CSNK2B, MAP3K2, GAPVD1, FGFR3, NTRK1, NQO2, SLC2A1, YES1, EIF2AK2, MAP3K4, ATP5PB, PRKAB1, AP2M1, AAK1, FLNA, A2M, LTN1, CHEK1, PRKCQ, INCENP, BRD4, SLC30A7, CAMK2D, YWHAE, PRKAG1, BMPR1A, COQ8A, BTK, TUBB, PIP4K2C, SIK2, AP2A2, TLK2, PTK2, ALDH1B1, MAP4K4, MAPK8, NLK, EEF1G, DDR2, DSTYK, EIF2AK4, PTGES2, RANGAP1, TUBB4B, STRADA, CDC42BPA, RPS6KA5, PRKX, MAPK6, PUF60, BMPR2, COQ8B, AURKA, MAPK11, TJP1, IPO7, CDC7, RTL1, CCNT1, TNK2, OSBPL3, VDAC2, TAOK2, CBR1, TLN1, IRAK3, STK17B, STOML2, EPRS1, EPHA4, MAPK14, MAP2K5, MERTK, IPO4, STK16, CDK2, CDK7, TAOK3, PLK4, DAPK1, PPP4R2, YWHAZ, BMP2K, CSNK2A2, USP9X, LMNA, MDH2, GLUL, PTGR1, APRT, ACAD11, TCP1, CAMK2G, FGFR1, PSMD13, BUB3, EPHB4, DCTPP1, FN3KRP, MAP4K2, ECH1, TAB1, KPNB1, RPL11, LIMK1, LIMK2, GART, TNK1, ATP1A1, CHCHD3, PPP1CA, PRDX1, MAP3K9, LDHB, ERN1, ACLY, IPO5, LATS2, ISOC1, FRK, CLTB, PKMYT1, ALDH1A1, MAP4K5, HADHB, CLK1, GAK, ISOC2, CSNK1A1, GSK3A, ADRM1, PCBP1, PAK4, NQO1, CAMK2B, WNK1, CAPZA2, AKT1, MAP3K15, EPHB2, CCNH, FLNB, MAPK3, DCK, PKN3, PSMC1, TRIM28, PKN2, SFPQ, FLNC, VCP, C2CD5, RIOK2, HIPK2, PRKD1, EPHA2, RPS6KA1, GCN1, CAMKK1, TBKBP1, FIG4, MET, CDK13, ATIC, HIPK1, RPS6KA2, CAD, DLAT, CDK14, MAP3K6, HSD17B4, CSNK2A1, PRKCZ, EIF3H, TNIK, EIF3C, CDK9, RRBP1, DDX17, CDK10, MAP3K5, CCT8, BMPR1B, CRKL, DDR1, GSK3B, DYNC1H1, SNRK, EIF2AK1, PKN1, KIT, IARS1, CDK5, STK10, AURKB, CDK17, PHKG2, RPS6KA3, EIF3I, PGK1, YWHAG, CKAP4, TBK1, KDR, PRKD3, SYK, PDGFRB, MAPK9, CDC27, MAST3, TPR, XPO5, XPO4, MELK, KHSRP, SRC, EEF1E1, UTRN, MNAT1, MAPKAPK5, DAPK3, MAP3K7, ATP5F1B, IGF1R, DARS1, CDK18, NEK3, PRKAB2, RNASEL, CYP11A1, RPS6KA6, ATP5PO, ULK3, MAP2K6, ACVR2B, TANK, PHB2, CCNT2, SF3B2, ACTC1, FASN, LARS1, PLK1, ABL2, TP53RK, SERPINB2, PPP2R1A
Column: jm8b01218_si_001.xls-Table1-Unnamed_1
Caption: jm8b01218_si_001.xls

Genes (511): ACLY, TNIK, PRKD3, AIFM1, CDK13, BMPR2, PDHA1, ACVR1, LRRK2, RANBP2, PTK2, ITK, CSNK1A1, ANAPC7, PIP4K2A, NEK7, ALDH2, GSK3A, MARK3, ADCK1, FLNA, EPHB3, PRKAG1, EML4, CCNT1, CDK18, EPHA4, MAP2K1, PIM2, EEA1, EPHA2, OSBPL3, ADRM1, DCAF7, XRCC5, HSD17B4, GLUL, ERBB4, CIT, VAC14, ALDOA, MAP3K15, RPS19, DDR2, MAPK14, MAP4K2, CAMK2D, DNAJC10, MED23, CDK2, TF, CHEK1, PIK3C3, STK33, NEK2, DYNC1H1, PIK3R4, RPN1, PAK4, EFTUD2, RRBP1, CAPZB, PLEC, AURKC, XPO1, IGF2BP3, SAMM50, PDGFRB, PHB2, EIF3B, FIBP, PKN3, SEC22B, CCNT2, BMP2K, C2CD5, JAK1, PIM3, EEF1G, CDK5, MAP4K5, CALCOCO2, MAP3K7, MAPKAPK3, RAN, PSMA6, EPHA5, PKN2, AP2B1, TBKBP1, CCT7, MAPK3, MAP3K20, RPS6KB1, CDK7, RBL1, FRK, COPB1, PUF60, RIPK1, PHGDH, BMPR1A, DAPK3, BMPR1B, SIK1, DDR1, SPTAN1, PKN1, AP2M1, ERN1, EIF3J, MYLK3, MAP3K11, CLTB, EIF3L, TP53RK, EPHA3, CAMKK2, BTK, TGFBR2, EPHA7, RANGAP1, AP2A1, HIPK2, PAK6, TEK, MARK4, HIPK1, MAP3K4, RPS14, CHUK, EPHB1, AAK1, YES1, ACVR2B, PSMC1, SLC2A1, ADK, IKBKB, ACVR1B, HSPA9, TUBA1A, CCT4, IKBKE, HNRNPU, CCT3, EIF3C, WNK4, ECH1, NLK, RUVBL2, BUB1, MAP3K5, PRKCI, YWHAH, INSR, PTGR1, MINK1, TUBB6, SLC30A7, AKT1, ATP5PO, AFF1, MAP2K4, MELK, CKAP4, TESK2, CSNK2B, PPP2R1A, RPS15A, CHCHD3, RPS6KA4, LATS2, TYRO3, STK16, PIP4K2C, PRKAA1, EIF3E, CDK12, FLT4, JAK2, XPO6, LCK, MYH9, CCT2, CAMK2B, IPO7, UBR4, FLNC, NTRK1, OSGEP, CAB39, STRADA, TFRC, PHKG2, DLAT, DAPK1, BCR, CCNB1, LIMK2, STK10, ATP5F1A, CDC42BPA, CDK9, EPHA1, PSMD13, IRAK4, PRKCA, MAST3, TLK2, INCENP, IMMT, RPS6KA2, PRKAR2B, DLD, MKNK2, MAOA, CDKL5, RAB5C, FGFR3, ACTB, STK4, KIT, CAMK2G, MAP2K6, BECN1, TUBB, TRIM28, STK38, CDC16, MAPK7, XPO5, ERCC2, ALDH1A2, BMX, TAOK2, LDHA, SPTBN1, RPS6KA1, ATP2A2, ABL1, RIOK2, HSP90AB1, NUMA1, FLNB, MASTL, FGFR1, DYRK1A, RUVBL1, NEK9, CSNK2A1, CCNH, CLK1, MARK1, HSPA8, RPS27A, PRKDC, TNPO1, LYN, YWHAZ, GCN1, TAOK3, CDC23, NPM1, MAPKAPK5, BRAF, MLLT1, ULK3, NQO2, NEK1, MAP3K2, CSF1R, FGR, PRKAA2, MAP3K3, HSPA1A, PIK3C2B, MAP4K3, CDC37, WEE1, PTK2B, HADHA, IRAK1, STK3, TPR, EGFR, OXSR1, SOAT1, MAP4K1, ULK1, HSP90AA1, MAP2K5, COL14A1, BRSK2, AURKA, RAB1A, MAP4K4, TRAF2, AXL, EPHB2, TIMM50, RBBP4, FKBP15, NUAK1, FASN, TAB1, SF3B3, CDK16, PRKG1, EIF2AK1, YWHAQ, EEF1A1, SGK3, CAMKK1, ATP5F1C, PFKL, PDIK1L, HSPA5, MAP3K6, IKBKG, LMNB2, MAPK8, CDC27, PDGFRA, NEK3, PSMB6, ABL2, CSNK1E, FYN, MDN1, NUP205, FN3K, PDPK1, PHKA2, CCNK, PKMYT1, PRKAB2, SIK2, CLTC, WNK1, BCAP31, HBG1, DYNC1LI1, RPS6KA6, CDC42BPB, CAMK4, RPS6KA5, EXOSC10, PRKCZ, PRKD2, CDC7, IPO5, TANK, MAP2K3, AURKB, RARS1, MAP2K2, FN3KRP, UGGT1, INPPL1, RACK1, HSPD1, PRKX, KHSRP, PIM1, PDXK, CSK, TYK2, REPS1, MAPK9, IARS1, NUP210, TECR, FIG4, MARK2, GAK, CSNK1D, ANXA1, PIKFYVE, DCTPP1, ALDH1A1, SLC1A5, TRRAP, STK17B, TBK1, STK38L, CHEK2, COQ8B, NEK6, RIPK2, CBR1, ISOC2, FN1, CYP11A1, CSNK2A2, CYFIP1, NQO1, MET, ACAD10, UTRN, AZI2, MAPK11, CAD, AP2A2, SMARCE1, TEC, CDC42BPG, PDIA6, HCK, CDK10, YWHAG, TNK1, MKNK1, EZR, CTPS1, DDB1, COQ8A, FER, MTREX, CILK1, PRKAG2, VCP, EIF2AK4, SERPINB2, CDK17, GCDH, MAP3K1, SLK, TTK, COPA, BZW2, CCT8, EPHB4, TAOK1, GAPVD1, ACAD11, MERTK, ENO1, SLC25A3, EPHB6, RPS6KA3, STOML2, TESK1, DARS1, RPL11, FECH, SEC61A2, PLK1, KARS1, IGF1R, ISOC1, F13A1, ATM, PRKAB1, LARS1, ACVR2A, FGFR2, PLK4, CSE1L, LDHB, CCNA2, TXN, MAST2, STK17A, TNK2, EIF3H, NRK, HIPK3, MYLK, ATP5F1B, FMNL2, LATS1, SYK, KDR, FES, HSPH1, ALDH1B1, PIP4K2B, EPRS1, RPS3, PHB1, SMC1A, AKT2, ILK, SNRK, IRAK3, TGFBR1, SRC, PRKCB, PRKCD, GSK3B, DSTYK, TRIM59, CSNK1G3, YWHAE, LIMK1, STK35, AHNAK, DCK, RNF169, STK39, PRPF8, JAK3, ARAF, PRKCQ, XPOT, GLUD1, MAPK1, VDAC3, BUB3, PRKD1
Column: jm8b01218_si_001.xls-Table2-Unnamed_1
Caption: jm8b01218_si_001.xls

Genes (378): IMMT, FES, MAP4K2, PRKDC, CDKL5, AP2M1, CAMK2B, CIT, MLLT1, CHCHD3, HIRIP3, RPS6KA1, PRPF19, LTN1, CDK5, ATP1A1, MAP3K20, ACAD11, CSF1R, SLC25A3, SIK2, LRRK2, DYRK2, VAC14, MAP3K9, RIPK2, RPS3, HSPA5, CHUK, NUAK1, PIK3C3, CDK9, TNK2, EPHA2, FBXO22, NUP205, INSR, YWHAZ, MARK4, PIKFYVE, EIF2AK1, PIP4K2C, SEC61A1, PRKCB, TBKBP1, IKBKG, RAF1, CDK4, PRKAG1, CLK2, COQ8B, TNK1, PRKAA2, KDR, STK17B, TANK, CLK1, MAP4K3, CAMK2G, LYN, EPHA4, PCMT1, AXL, ABL2, TYRO3, AP2A2, TYK2, DSTYK, EML4, STK33, BTK, NEK1, MAP2K5, AURKA, FER, EPHB1, PDPK1, SGK3, NEK6, CSNK1E, DCAF7, BCR, MARK2, EIF3J, IPO5, HNRNPK, PHKG2, MAPK3, HSPA8, MAP3K15, MAP3K3, WEE1, CAMK2D, BMX, NEK7, PTK2, FUS, STK3, CSNK1A1, TRAF2, BRAF, CYP11A1, COQ8A, MAP4K1, HSPD1, CEP170, ACVR2A, FECH, STK4, XPO6, MAPK1, PKN3, TUBB, ATP5F1B, HIPK2, JAK2, BMP2K, AZI2, AP2B1, PIK3R4, MAP3K2, CAMKK2, ROCK2, PKMYT1, PIM3, KHSRP, PHB1, PDIK1L, HIPK1, ISOC1, EIF3C, MAPK7, ECPAS, IRAK1, CSK, PAK4, PIP4K2B, PRKCD, MAP2K4, CDC42BPA, BMPR1B, STK39, DCK, BUB1, HCK, PDGFRB, FYN, MARK1, ECH1, PRKD2, MAPKAPK3, SYK, TGFBR1, RPS6KA3, BMPR1A, PLK1, CDC42BPB, CDC42BPG, NEK2, INPPL1, ABL1, CSNK2B, PRKX, MAPK9, NEK3, SNRK, NUAK2, MYLK, EPHA5, FN3K, PDCD6IP, THADA, XPO1, CDK18, AP2A1, STK35, RPS6KA2, IGF1R, ITK, ACVR1B, MAP3K5, FGFR1, CHEK2, RPS6KA6, AAK1, CAMKK1, MAP3K13, ELL, PTK2B, EPHB4, DYRK1B, AFF4, BAG2, SACK1D, WNK4, NQO2, PIM2, MAP3K11, CAD, MAPK8, DYNC1H1, STK11, FN3KRP, RIOK2, CTPS1, BRSK2, VCP, PRKCA, FLT4, NLK, MAPK14, DDR2, SERPINH1, EPHA7, EPHA1, RB1CC1, ALDH1B1, RIPK4, CSNK2A2, YWHAG, HSD17B4, EPHB3, STK17A, ULK1, LATS1, PDGFRA, CILK1, RAB14, PRKD3, SLC25A6, BMPR2, MARK3, RPS6KA4, HIPK3, FGR, FIG4, FRK, CCNT2, ADCK1, PRKCQ, EEF1A1, PKN1, REPS1, PLK4, IRAK4, GSK3B, ULK3, CAMK1, MASTL, DDX41, STK10, RPS6KA5, EPHB2, FGFR2, HNRNPU, MKNK2, MAPKAPK5, MINK1, ARAF, CCNT1, MELK, SFPQ, TNIK, CHEK1, C2CD5, MAP2K2, CDK17, PPP2R1A, OXSR1, ATP5F1A, SRC, MAP4K4, CDK13, CCNB1, INCENP, GAPVD1, STRADA, CSNK2A1, PDXK, ACVR1, JAK3, TTC14, CDK16, PRKAA1, ACLY, CDC27, TP53RK, DNAJC10, RPN1, MAP3K4, CDK12, EML3, LIMK2, SLK, EPHB6, TESK1, TEK, IKBKB, EPHA3, LIMK1, EEF2, MAP3K1, PTGR1, HSP90AB1, YES1, CDK7, PRKG1, IKBKE, GCN1, FGFR3, RCC2, PIP4K2A, PRKACA, MAP2K1, PIM1, IRAK3, XPO5, TBK1, TIPIN, PKN2, MET, HBG1, TNPO1, CAMK2A, MAP2K6, TESK2, FASN, NTRK1, CDK2, DAPK1, KIT, CDK10, MAPK11, MERTK, STK16, EIF2AK4, SERPINB2, HSPA1A, TTK, PHB2, ACVR2B, TNPO3, TEC, AFF1, ERN1, ATP2A3, IPO7, ANXA1, TAOK3, JAK1, YWHAE, NRK, DYRK1A, AURKB, EWSR1, MAP3K7, HSPA9, MAP3K6, UBASH3B, RBL1, EGFR, CSNK1D, TAOK2, MAP4K5, GAK, MDN1, GLUL, STK38, MAST3, PRKD1, TAOK1, CDC23, NQO1, DDR1, TGFBR2, GSK3A, NEK9, MAP2K3
Column: jm8b01218_si_001.xls-Table3-Unnamed_1
Caption: jm8b01218_si_001.xls

Genes (386): MINK1, HTATSF1, AGL, STK17A, ILK, PRKCA, XPO5, MAPK14, C2CD5, FRK, EIF2AK1, TIMM50, MTA2, MASTL, YWHAQ, CCNB1, RAB11B, TRAF2, SNRK, HDAC1, CDK10, AKT2, LARS1, PFKL, STK10, MYLK3, RPS6KB1, OSBPL8, MAP2K4, TNPO2, PRKACA, EIF2AK2, CCT7, CAMKK2, PTGR1, RIOK2, ATP5PO, PRDX1, HIPK1, KARS1, RPS6KA1, PDHX, GRB2, MAP3K2, MAPK9, PHB2, CCAR2, MAPK7, XPO7, ATP5F1B, ACLY, AP2A2, MARK3, ACAD10, DLD, TTN, MAP4K4, CHEK1, MAP3K5, MAP3K1, RUVBL2, MELK, ECH1, SYK, FASN, CDC7, IRAK4, SMC2, ALDH1A2, XPO1, CSNK2B, BAG2, STK17B, GLUL, TLK2, CDK6, ELL, PTK2, PABPC4, YWHAG, IKBKE, ADK, MAP3K6, ATP5F1A, VAC14, NTRK1, MARK2, TNK1, TYK2, CDK2, PDCD6IP, HSD17B4, HSPA9, HSPA8, PDPK1, SERPINH1, WNK1, SRRM2, BECN1, GAPVD1, CSE1L, ADCK1, CCNT1, PRKCD, CTPS1, XPO6, UVRAG, KIF2C, TTC14, CSNK1E, TGFBR1, FECH, EEF1A1, EPRS1, CDC42BPA, PRKAG1, YWHAE, SET, MAPK8, PRKAB2, NQO1, APRT, TAOK2, CIT, PIK3R4, MAP2K5, ISOC1, PSMD1, ABL2, PRPF19, BMX, PHKB, TLN1, AURKB, SRC, SF3B3, HSPD1, EIF2AK4, FN3KRP, DDR1, CAMK2G, ENO1, BRD4, DAPK1, MDN1, TPR, SEC61A1, MLLT1, BCR, PIKFYVE, NUCLEOLIN, ACVR2B, PARP1, STK38, NOLC1, DYNC1H1, JAK1, MKNK1, CDC23, CSNK1D, PRKX, DNAJC10, HSPA4, SART3, CHUK, CDK17, DCAF7, PHKA1, INCENP, AP2B1, FLNB, PRKCZ, AURKA, HDAC2, CAMK2D, GCN1, PI4KA, CLK1, LIMK1, XRCC5, GAK, CAMK2A, AKT1, TBKBP1, NCKAP1, ULK3, YES1, MAP3K11, BMPR2, NEK2, TAOK3, PIK3C3, AP2A1, SPTBN1, MDH2, ERN1, PDIA3, EML3, SLC25A5, CCT3, SIN3A, RPN1, EIF3H, REPS1, IGF2BP3, NLK, FLNC, PRKAR2B, CDK16, STK35, SPTAN1, AXL, AIMP2, DCK, RPS6KA5, OXSR1, MAPK3, MTREX, SIK2, YWHAZ, PDXK, SLC25A3, ACVR1, NEK9, MAP2K2, FER, PKN3, PRKAA1, TP53RK, LATS1, MAP3K4, CSNK1A1, PHKA2, EEF1G, MAP3K7, FBXO22, RPS7, MAPKAPK3, PRKCB, INPPL1, JAK2, GCDH, RAD50, OPA1, RAB14, AP2M1, BUB3, LYN, PKMYT1, RIPK2, HIPK2, ALDH1B1, FN3K, PHKG2, CHCHD3, MAPK1, CHEK2, DSTYK, FLNA, PIM1, TMEM43, VIM, MARK4, CSK, AHCY, EPHB6, MAP4K2, CDK12, CSNK2A1, FYN, IMMT, COQ8A, PRKD3, PRPF6, STK39, NEK3, BUB1, MAP2K3, ACTB, WASF2, HSPH1, EEF2, WEE1, TBK1, TTK, PIP4K2C, WNK4, ALDOA, PTK2B, CAMK2B, CDC37, EIF3J, IARS1, TNK2, GSK3A, PRKDC, STK4, STK38L, CUL4B, MERTK, ABL1, SEC63, MAPK11, GSK3B, TYRO3, BMPR1A, LIMK2, STRADA, PSMA4, IRAK1, DCTPP1, PRKCQ, BRAF, STK16, HSPA1A, TCOF1, HSPA5, PIP4K2A, PSMD3, BMP2K, TESK1, STK11, NCBP1, TEC, ARAF, EPHB4, MAP3K3, BTK, MYH10, SLK, PRKCI, KIT, MAP2K1, TNIK, CDK9, ATM, TANK, SMARCC1, CCT8, PLK1, LYPLA2, PLK4, PPP2R1A, RPL11, IKBKB, TGFBR2, PIP4K2B, DYRK1A, MAP3K20, RPS15A, NEK1, MYH9, PSMD13, CAMKK1, EIF3C, RPS3, MAPKAPK5, IGF1R, AAK1, AFF1, ACVR1B, IPO7, CSNK2A2, HSP90AB1, CAD, PAK4, CDC42BPG, NQO2, MKNK2, CDK5, PRKD2, PSMC1, MAP4K5, RPS6KA3, STK3, PIM2, NEK7, KSR1, MAST3, CDK7, MAP4K3, CLTC, CEP170, ULK1, ITK, AZI2
Column: jm8b01218_si_001.xls-Table4-Unnamed_1
Caption: jm8b01218_si_001.xls

Paper: PMC6407917
